Paper: PMC3880711
Gene lists read by software from the paper's tables and supplementary files (Rummagene). Names were converted to human gene symbols, whatever the organism studied; row order is not kept.

Column: ECAM2013-471739.nxml--Gene_symbol
Caption: (b)MBD6BG536553APOL1LOC728537THC2624002CASKIN2PMLZC3HAV1LTHC2653001LOC728344METRNLC8orf75AK021715TMCO1UQCCRPL7P48AF483645TAF9BAK026477BBS12THC2624048TBPBC034627JAG2TMEM8CARD18AA020958ICAM1
Genes (8): IL2, TBP, APOL1, IRF5, POLR2A, SLA, ICAM1, HYAL1

Column: ECAM2013-471739.nxml--Gene_name
Caption: (b)MBD6BG536553APOL1LOC728537THC2624002CASKIN2PMLZC3HAV1LTHC2653001LOC728344METRNLC8orf75AK021715TMCO1UQCCRPL7P48AF483645TAF9BAK026477BBS12THC2624048TBPBC034627JAG2TMEM8CARD18AA020958ICAM1
Genes (15): PGAP6, PML, MBD6, METRNL, ICAM1, TAF9B, CARD18, UQCC1, ZC3HAV1L, TBP, JAG2, APOL1, TMCO1, BBS12, CASKIN2
